Paper: PMC5540466
Source: Rummagene, which extracts columns of genes from supplementary tables. Genes are given as human symbols even where the study used another organism, and not in the table's order.

Column: elife-27564-supp1.xlsx-Supplementary_File_1b-Gene_symbol
Caption: GP2- population. Next, we defined the list of the ‘specific enriched genes’ per population (**Supplementary file 1b-–c**)  Gene Ontology list.(a) List of gene sets and corresponding genes used in GSEA analysis displayed in Figure 3B. Gene sets were obtained from the gene ontology database. (b) List of differentially expressed genes specific to each population at 9WD. Elow: in yellow, GP2-: in purple, GP2+: in red, M: white. Values are displayed in Log2. (c) List of differentially expressed genes specific to each population at 11WD. Elow: in yellow, GP2-: in purple, GP2+: in red, M: white. Values are displayed in Log2.DOI: http://dx.doi.org/10.7554/eLife.27564.020
Genes (249): ABCA8, ABCA9, ABCC9, ABI3BP, ADAM12, ADAMTS12, ADAMTSL3, ADGRL3, AFAP1L2, AHNAK, AKAP12, ALAS2, AMBP, ANGPTL1, ANGPTL2, ANKS1B, ANO1, ANPEP, ANTXR1, ANXA1, ARHGAP10, ARHGAP20, ARHGAP28, ARHGAP42, ARHGEF25, ATP8A2, BCHE, BGN, BNIP3, BOC, C1S, C1orf54, C7, CALD1, CCDC102B, CCKAR, CCL21, CD248, CD34, CDH11, CELA2A, CELA3A, CELF3, CMYA5, CNPY1, COL12A1, COL14A1, COL15A1, COL1A1, COL1A2, COL3A1, COL4A1, COL5A2, COL6A6, CPED1, CRH, CRISPLD2, CRYBA2, CTHRC1, CTRC, DCHS1, DCLK1, DCN, DLC1, DNAJC12, DOCK11, DOCK6, EBF2, ECM2, EGF, EGFL6, ELAVL4, EMB, EPHA3, ERO1B, EVI2A, FAM162B, FAP, FAS, FAT4, FBLN1, FBN1, FBN2, FDCSP, FERMT2, FHL5, FJX1, FKBP11, FMOD, FNDC1, FSTL1, GHR, GLI3, GLP2R, GLT8D2, GNAZ, GP2, GPC3, GPC6, GRID2, GXYLT2, HAS2, HBE1, HBM, HBZ, HEMGN, HEPACAM2, HGF, HMCN1, HOXA4, HRC, HSPB6, IFI16, IGFBP7, IL17RD, IL6ST, IRAK3, ITGA8, ITPR1, KCNG3, LAMA2, LAMA4, LDB2, LGALS1, LGR5, LHFPL2, LIFR, LPAR4, LRFN5, LRP1, LRRC17, LRRC32, LSAMP, MAGI2, MAP7D3, MATN2, MEOX2, MGP, MMP2, MRC2, MRLN, MSN, MXRA5, MYLK, MYO9A, NCAM2, NFIX, NGF, NID1, NPR3, NR2F1, NR2F2, NRK, NRP1, NRP2, OGN, OSBPL1A, OSMR, OSR1, P3H2, PAG1, PAX6, PCP4, PCSK1, PDGFRA, PDGFRB, PELI2, PEX5L, PI15, PIEZO2, PIK3R1, PLBD1, PLN, PNLIPRP1, POSTN, PPL, PPP1R12B, PRICKLE1, PRKG1, PRRT2, PSEN2, RAB27B, RAPH1, RARRES2, RASSF8, RBP4, RBPJL, REG1A, REG3G, RFX6, RGS10, RGS4, RGS9, RHOJ, RND3, RPL34, RSPO3, RYR2, S1PR2, SCG2, SCG3, SCN7A, SCRG1, SEMA5A, SEMA6D, SFRP1, SFRP2, SH3D19, SLC30A8, SLC39A5, SLC9A9, SLIT2, SLITRK3, SLITRK6, SMOC2, SOAT1, SOSTDC1, SPARC, SPARCL1, SPON1, SRPX, SRPX2, SSTR2, ST18, STAMBPL1, STMN2, STOM, SULF1, SVEP1, SYCN, TCF21, TFPI, TM4SF4, TMEM132C, TMEM181, TMEM52, TNC, TRPC4, TSHZ2, TTR, UNC79, VCAM1, VCAN, VIM, VSTM4, ZEB2, ZFHX4, ZFPM2, ZNF385D

Column: elife-27564-supp1.xlsx-Supplementary_File_1c-Symbol
Genes (270): ABCA10, ABCA5, ABCA8, ABI3BP, ACOT9, ACTA2, ACTG2, ADAMTS1, ADAMTS12, ADAMTS5, ADCYAP1R1, ADGRB3, ADGRD1, ADGRL3, AFAP1L2, AK9, AKAP12, ANTXR1, ANXA1, ANXA3, APLNR, APOH, AR, ARHGAP10, ARHGAP20, ARHGAP31, ARHGAP42, ASPN, ATP2A3, BCHE, BGN, BOC, C1orf54, C7, CACNA1G, CACNA2D1, CACNB2, CALD1, CCDC80, CCL2, CD248, CD34, CEL, CFAP43, CHGA, CHGB, CHST11, CHSY3, CMIP, CMYA5, COL12A1, COL14A1, COL1A2, COL21A1, COL3A1, COL5A2, COL6A2, COL6A3, COL6A6, COX7A1, CPE, CRYBA2, CTRB2, CTSC, CXXC4, CYBRD1, CYSLTR2, CYTL1, DACH1, DACT1, DCN, DCX, DDX11, DLG2, DNAJC12, DPP6, DPPA4, DPT, DZIP3, EBF2, EDNRA, EDNRB, EFNA4, ELF3, EMB, EMP1, ERO1B, F2R, FAM114A1, FAM222A, FBN2, FGFR1, FILIP1, FKBP5, FLNC, FOLH1, FXYD5, GAL3ST4, GAS7, GBP1, GCG, GCH1, GDAP1, GEM, GFPT2, GFRA1, GHR, GLI3, GLIPR2, GNG11, GNG3, GPC6, GPRIN3, GRID2, GUCY1A1, HADH, HAND2, HEPACAM2, HEPH, HIC1, HOXA2, HOXA4, HSPB6, HTRA3, IFI16, IFI44, IFITM3, INHBA, INS, IRAG1, ITIH2, ITPR1, JAM2, KCNG3, KCNK16, KCNMA1, KCNN2, KCTD16, KDM7A, LAMA2, LAMA4, LAMC3, LDHB, LEF1, LIFR, LIG4, LPAR1, LPAR4, LRFN2, LRRC17, LUM, MAP2, MAPRE3, MEOX2, MLXIPL, MMP16, MOB1B, MRLN, MS4A8, MTMR11, MTUS2, MYLK, NBEA, NCALD, NEFL, NEUROD1, NGF, NKAIN4, NOL4, NR2F1, NR3C1, NRP1, NRP2, NWD2, OGN, OSBPL1A, PALLD, PAM, PAX6, PBOV1, PCDH18, PCDH9, PCDHB14, PCDHB7, PCLO, PCSK1N, PCSK5, PDE1A, PDGFRA, PIEZO2, PIK3R1, PLCE1, PLPP1, PLPPR5, PLXDC2, PPP1R14A, PPP1R15A, PRELP, PTEN, PTN, PTPRN2, PTX3, QPCT, RAB3B, RASA3, RCAN3, RFX3, RFX6, RGS4, RGS7BP, RHOJ, RIIAD1, RIMS2, RYR2, SCAMP5, SCG2, SCG3, SCN2A, SCN3A, SERPINI2, SFRP1, SFRP2, SH3D19, SHC4, SLC36A4, SLIT2, SLITRK3, SLITRK6, SMIM29, SPARC, SPARCL1, SPON1, SPRY4, SRPX, ST6GALNAC3, ST8SIA3, STAMBPL1, STMN2, SULF1, SYT14, TAS2R5, TBX2, TENT5A, THBS2, THBS4, THY1, TMED8, TMEM131L, TMEM132C, TMEM158, TMEM169, TMEM45A, TMEM70, TNC, TRHDE, TSHZ2, TTLL7, TTYH2, TUBB6, TWIST1, TWIST2, UBA7, VPS13A, WIPF1, ZCCHC18, ZEB2, ZFP36, ZNF385B, ZNF469, ZNF536
